Paper: PMC12179393
Source: Rummagene, which extracts columns of genes from supplementary tables. Genes are given as human symbols even where the study used another organism, and not in the table's order.

Column: bcj-482-10-bcj-2024-0769.nxml-Table_1-Cytokine
Genes (8): CLCF1, CNTF, CTF1, IL11, IL31, IL6, LIF, OSM

Column: bcj-482-10-bcj-2024-0769.nxml-Table_2-Receptor
Genes (5): CNTFR, EBI3, IL6R, LIFR, OSMR
